Paper: PMC13775638
Source: Rummagene, which extracts columns of genes from supplementary tables. Genes are given as human symbols even where the study used another organism, and not in the table's order.

Column: bmjopen-16-11-s002.pdf-15-S8
Genes (8): RPS13 RPS15 RPS16 RPS17 RPS18 RPS19 RPS20 RPS21

Column: bmjopen-16-11-s002.pdf-16-Unnamed_0
Genes (9): FAU HTR1E RPS23 RPS24 RPS25 RPS26 RPS27 RPS28 RPS29
